Paper: PMC4573368
Source: Rummagene, which extracts columns of genes from supplementary tables. Genes are given as human symbols even where the study used another organism, and not in the table's order.

Column: v1.xml-Table_1-Unnamed_0; v1.xml-Table_1-Unnamed_2
Genes (27): EHF ELF1 ELF2 ELF3 ELF4 ELF5 ELK1 ELK3 ELK4 ERF ERG ETS1 ETS2 ETV1 ETV2 ETV3 ETV4 ETV5 ETV6 ETV7 FEV FLI1 GABPA SPDEF SPI1 SPIB SPIC
